Paper: PMC5626229
Gene lists read by software from the paper's tables and supplementary files (Rummagene). Names were converted to human gene symbols, whatever the organism studied; row order is not kept.

Column: kvir-08-06-1250994.nxml--Unnamed_0
Caption: we assessed various upstream transcriptional regulators of the enriched pathways and their predicted activation (**Table 3**)  Upstream regulators and their predicted activation in BMDMs during infection with either hypo- or hypervirulent M.tbUpstream regulatorPTGR4CSF2TICAM1IRF3IRF7TLR4
Genes (5): CSF2 IRF7 IRF3 TLR4 TICAM1
